Gene lists read by software from the paper's tables and supplementary files (Rummagene). Names were converted to human gene symbols, whatever the organism studied; row order is not kept.

Genes (34): BCL2, CCL2, CCR6, CD28, CD34, CD3E, CD7, CD83, CKLF, CST7, DOCK2, ERAP2, EREG, FCGRT, FOXP3, FYN, GPR65, IL16, IL1R2, IL31RA, KIRREL3, LY86, MAL, MLF1, NCF4, NOTCH4, PREX1, SEMA4D, SLA2, SPI1, SYK, TNFRSF4, WAS, ZAP70
Column: 1346045.f1.xlsx-TCGA_cohort-The_univariate_survival_analysis_results_of_the_TCGA_cohort
Caption: Table S1: the univariate survival analysis results of the TCGA and GEO cohort  Click here for additional data file

Genes (24): ACKR2, ACVR2A, CD276, CDK6, CKLF, CNIH1, CTSS, ERAP2, EREG, GPI, HELLS, IFNK, IGSF6, IL18BP, IL4R, LIG3, PRELID1, PRG3, PTGDR2, RUNX1, S1PR4, SEMA7A, TAPBP, TGFB1
Column: 1346045.f1.xlsx-GEO_cohort-The_univariate_survival_analysis_results_of_the_GEO_cohort
Caption: Table S1: the univariate survival analysis results of the TCGA and GEO cohort  Click here for additional data file

Paper: PMC7301181
